Paper: PMC11214400
Source: Rummagene, which extracts columns of genes from supplementary tables. Genes are given as human symbols even where the study used another organism, and not in the table's order.

Column: mmc1.docx-1-Gene
Genes (10): NCSTN, IL36B, MKI67, ZHX2, IL36RN, IL36A, TLR2, CXCL8, IL36G, TGFB1

Column: mmc1.docx-3-Gene_id
Genes (37): KLF6, JAG1, MAP2K2, STAT3, JAG2, SAMD4A, HES1, PPP1R15A, PTHLH, TPX2, LMNB1, PRC1, TGFB2, PTGS2, TOP2A, NUSAP1, CXCL8, JAK2, DKK1, SERPINE1, MKI67, IL36G, NOTCH4, MAP2K3, CENPF, MAPK6, NFKB2, NFKBIZ, STAT1, KIF11, CYP24A1, ANLN, LIPG, ASPM, IL1B, IL1A, IRF1

Column: mmc1.docx-3-Gene_Name
Genes (35): NUSAP1, CYP24A1, NFKB2, PTHLH, MKI67, NFKBIZ, TOP2A, CENPF, MAP2K3, PTGS2, IL1A, LMNB1, NOTCH4, IL36G, IL1B, STAT1, HES1, ASPM, KLF6, TPX2, KIF11, JAK2, TGFB2, SERPINE1, DKK1, PPP1R15A, JAG1, SAMD4A, JAG2, STAT3, CXCL8, IRF1, MAP2K2, PRC1, LIPG
